Paper: PMC9395416
Gene lists read by software from the paper's tables and supplementary files (Rummagene). Names were converted to human gene symbols, whatever the organism studied; row order is not kept.

Column: 41467_2022_32276_MOESM3_ESM.xlsx-Supplementary_Data_3-gene_name
Caption: We performed an eQTL call for **1**  Supplementary Data 1-10
Genes (8): TMEM65, ICAM3, ARL17A, ICAM5, TYK2, NXPE3, DPP9, ICAM4

Column: 41467_2022_32276_MOESM3_ESM.xlsx-Supplementary_Data_4-gene_name
Caption: We performed an eQTL call for **1**  Supplementary Data 1-10
Genes (457): ORM2, PLPP3, PNPLA1, B3GNT8, FLT1, ERG, PRRT4, CDC45, MLNR, CST7, TLCD4, TSG101, CATIP, H2BC12, RNF10, ARG1, SNX18, SCN5A, SPC24, DOK3, USB1, MACIR, PCBP1, RNF122, KIF20A, ZDHHC3, GNG5, TMEM54, CDT1, NNMT, PCOLCE2, CDADC1, MS4A3, CH25H, CEACAM8, THBD, EDN1, UBE2R2, IRAK3, ELOVL3, IFITM10, CPE, PXT1, CLTCL1, MBOAT2, MYO10, TANK, SPI1, UBE2J1, SLC25A37, DAAM2, DNAJC5, PPP4R4, CAMP, COL17A1, CPD, RETN, ANLN, ETS2, BCL6, NOP10, PTGR1, BIRC5, TCN1, STBD1, SYN2, ESPL1, ARF4, ZDHHC19, ASPH, E2F7, TMEM119, MLXIPL, GTSE1, AZU1, FURIN, SIPA1L2, SDCBP, ZFAND3, RAB19, AMPH, TYRO3, CYTIP, S100A12, ASAH1, SLC22A31, INHBB, ARHGEF17, TROAP, GJB6, ERLIN1, PLIN2, P2RY1, MAPK14, NSUN7, DIAPH3, KIF1B, CKS2, CXCL16, CYP1B1, SMIM3, ALOX5AP, FOXC1, DGAT2, NSG2, HIF1A, GZF1, E2F2, TYMS, LRG1, TIMP4, GYG1, HBD, SLC15A4, CD63, DTL, ANKRD22, SAMD14, ADM, RRM2, INHBA, MTMR3, S100A8, GLDN, SLC30A1, HP, RHOG, CHIT1, RAB13, STOX2, C3AR1, CCDC71L, CACNA1E, ATP2C2, RHOV, S100A9, POLQ, SLC1A3, CXCL1, CSGALNACT2, AP3B2, IL1R2, RAB3IL1, SRGN, SMAP2, EXOSC4, KCNK5, E2F8, JAG1, GLUL, DDAH2, GPR108, MCAM, ANGPTL4, SMIM1, B4GALT5, DYNLT5, CYYR1, SLPI, DEFA4, GGH, LTF, H1-2, PPARG, RBP4, LOC107983987, TXNDC2, TPST1, GMNN, PHF13, DLL4, CEBPB, KREMEN1, RNF144B, CD177, PFKFB2, ING1, SH3GLB1, CLEC4E, TNIP1, SLC9D1, SAMSN1, CYP19A1, CA1, GSG1L, FAM209B, PDE2A, RAB31, GADD45G, TLE3, FKBP5, DACH1, PSTPIP2, AMPD3, STAB2, SIRPA, CSF3, RASGEF1A, CCL20, CCRL2, TRIB3, CRISP3, SKA1, TMEM52B, GCA, ARHGAP29, SPACDR, MT1X, TARM1, CDCA3, ZNF608, TUBA4A, LAMB3, SDC1, JDP2, PITX1, CEBPE, SPC25, IL18R1, LCN2, CAPN13, IFNGR1, ALOX15B, ARMC12, CDKN2C, PGD, CKAP2L, FNIP1, CYGB, RIT1, ST6GALNAC3, TK1, AGFG1, PPP1R18, MET, CDC25C, RGL4, SLC5A9, LHFPL5, IL10, IQGAP3, CDC42EP3, AURKB, TACSTD2, UBE2B, CHKA, VPS9D1, GADD45B, FFAR3, C1QC, TIMP2, TRIB1, SMARCD3, VSIR, MT1G, RNASE3, DEFA1B, CRISP2, RNF175, FSTL3, UGCG, PCMT1, ECE1, GPR160, SEMA6B, SEMA3F, FLOT1, MT2A, RRAGD, MPO, LIF, IGFBP2, TMEM132D, GALNT14, MMP9, LMNB1, NFIL3, RAP1GAP, OLR1, GAPDH, FERMT3, SLC2A5, ARL8A, CDC25A, ANP32A, SH2D4A, CD82, PFKFB3, INAVA, COL9A2, CD24, ZFAND5, PCNA, BRI3, HTRA3, KIF2C, CBS, BUB1B, TFF3, IFNL3, COL7A1, LIMK2, FPR1, DDIT4, M1AP, MAP2K3, PADI4, IRS2, NBN, OSM, SERPINA2, SERPINB1, BPI, AQP9, IRAK2, PXK, CYSTM1, UBE2C, ADGRG3, ATP6V1E1, ORM1, RAB7A, HLX, GADD45A, PRTN3, ADRA2B, CEACAM6, CA4, PCSK9, HJURP, SLCO4A1, ACSL1, TOB1, LY6G6C, CAMKK1, ANXA3, BCL2A1, TLR2, TCN2, UPB1, RAB20, BEND7, DSC2, FAM110B, PLEK, B3GNT5, RNASE2, ADIPOR1, MED12L, SAP30, IVNS1ABP, CCL3L1, RAB5IF, CDCA5, SPATC1, FUT4, EDNRB, SPRY2, TOMM40L, RNASE1, PIWIL4, WIPI1, KIF18B, FCGR1A, TXN, DNAAF1, NAMPT, VNN1, CXCR4, TMIGD3, PYGL, WFDC1, KEL, UBALD2, STOM, SLA, PLAU, SERPINB2, MXD1, GRINA, TMEM170B, KLF14, GRB10, ITGB4, UBTD1, FN1, LBR, CD55, PGS1, PPP4R2, TMT1B, ZNF281, GPR84, SLC11A1, HILPDA, SLC51A, THBS1, DEFA3, PPP1R3D, NOS1AP, DOC2B, CLEC4D, EPCAM, PLK2, MMP8, RHAG, ELANE, PLIN5, LPO, R3HDM4, TTI2, SRPK1, AOC1, PKMYT1, MCEMP1, HAMP, ORC1, HPD, SERPINB10, P4HA2, CEBPD, OLFM4, LCP2, C1orf226, ITGA9, SHKBP1, FZD9, DEFA1, BASP1, ABCA13, PHC2, CNIH4, UPP1, ECHDC3, PLBD1, PTPN6, IL1R1, FAM20A, ADAMTS2, KLF5, ITGA7, CD59, OLAH, IFNGR2, MUC1, CDCA2, SLC9A8, SLC16A6, TNFAIP3, CTSG, NCAPG, HMGB2, IL18RAP, KLHL2, GABARAPL1, PLIN4, PGLYRP1

Column: 41467_2022_32276_MOESM3_ESM.xlsx-Supplementary_Data_5-gene_name
Caption: We performed an eQTL call for **1**  Supplementary Data 1-10
Genes (664): ITGB8, TAF3, INVS, PGM2L1, BCAS4, TRIM28, IRAK1BP1, ZNF525, TMEM231, TTC12, TMEM138, CYB561D2, STK11, YLPM1, PKD1, SNRNP70, TSTD3P, TRMT61A, CBX7, FAM234B, AKT3, HDAC9, TTC23L, AGO3, FITM2, PWWP3A, LRRC26, PALM3, ZNF814, MTUS1, ZNF549, ATP6V1E2, TCF4, PATZ1, TOB2, CFAP20, SFI1, WDR89, SHISAL2A, ZNF302, ANKRD44, RBM4B, ATF5, ORC2, CBFA2T2, TSPYL1, TMTC3, ARHGEF18, ITFG2, BPTF, NOC3L, C2orf81, ZNF91, GPR137, CLDN20, ZNF606, C2CD2, CLNK, TUBGCP6, ZNF653, TMEM168, KAT2A, RNGTT, PACRGL, CLEC10A, POLR3E, HMBOX1, CRIP2, XKR6, WDR7, HNRNPU, TNRC6C, FUZ, DTWD2, PDE7A, PRR3, ZFP14, FBF1, STK32C, RASGRF2, FLT4, TRAK1, PRAG1, PREPL, RAB11FIP1, CLK2, REEP6, A2M, ZNF407, ZNF284, NRIP2, ZNF808, FCGBP, CAMKMT, ANO9, TIGD1, FUT2, FOXP1, BBS9, DENND1C, PPP1R13B, EML6, RBM14, IL11RA, FBXL16, GOLGA3, TBC1D22A, CTC1, TMEM8B, CCDC66, ZNF862, SLC46A1, TSPYL5, HAS3, IGFBP4, SYT15, LMLN, SEPTIN3, GPC2, CASP8AP2, SPOP, SHPRH, KMT2A, UBAP1L, SUPT3H, MZF1, ZNF793, ACVR2B, PRMT6, ANKZF1, RALGPS2, LRCH1, ZNF837, SPATA21, ITGA10, SLC38A9, RAI1, TRERF1, FYRD1, DNASE1L3, C1orf50, MAP9, R3HDM2, TEDC1, BTBD2, EPB41L2, DYRK1B, RELCH, BACH2, VPS13C, TYW1, KIAA1328, ARHGEF4, PLLP, PRMT7, MICAL3, TOGARAM1, ZPR1, FBLN2, TMEM116, AK8, B4GALT3, NPAS2, B3GALNT2, ZNF529, TTC17, MRPS25, EBF4, ZBTB25, NLGN2, TOM1L2, PAQR3, SLC4A10, PPM1J, CES3, SPAG8, SPRED1, THAP7, ECHDC2, IKZF1, KRABD3, ZBTB40, SPATA6L, RAB28, ENDOV, ARID1B, MEN1, ACER1, SPATA2L, ZNF169, CIITA, SLC60A2, GNL2, UBN2, IQCC, WDR19, ENHO, WDPCP, PLD4, CEP44, TLCD1, ZKSCAN8, RNFT2, TSGA10, ZNF565, P4HTM, ATP6V1C2, TMC8, DIP2C, ITGA4, AFG2A, TANGO6, FUBP1, HSPBP1, PCDH12, PRDM15, EDAR, TOR3A, ASH1L, CD207, CCDC200, KBTBD4, CCDC191, LUC7L, DNAJC27, MORN1, UBE2D4, DIS3L2, CCDC180, ZNHIT2, NTN5, CLEC2D, CYP2S1, PRXL2A, ZNF10, CACNB2, ZNF101, MYO9A, TUT1, DOCK9, USP45, ARL14EP, MAN1C1, ZNF773, CRTC1, TIAM1, PROSER3, TTN, PCYOX1L, LYSMD4, NECAP2, NR3C2, FAM117B, C10orf143, PRP4K, ZNF584, TBC1D32, WDR73, PAN2, MGA, BOD1, C15orf61, ZNF841, HTR7, PNISR, CNOT1, ZRANB2, USP21, KLHL3, ZNF541, SMARCC2, ZNF518B, TMEM134, RIOX1, LTBP3, ATM, TYSND1, DENND11, ZNF580, ANKRD37, OXNAD1, CUBN, IL18BP, ZNF785, INPP4A, RPAP2, RNF144A, CARMIL2, DNAJB13, ZNF84, POLR3B, ZNF512B, ELP1, DZIP3, PRXL2C, C5orf63, ZNF460, SLF2, ANKH, DPYSL2, CEP85L, FOXN3, ELK4, TMEM25, SPICE1, LDLRAD4, WDR27, C11orf65, ZNF609, SEMA4F, BMP8A, BLCAP, TTC24, CYP46A1, ZNF430, PPTC7, ZNF805, SLC9B1, CCNJ, POU2F2, HHAT, THEM4, KLHL29, IFT54, SGPP1, SLC4A3, APBA1, ADGRL1, AKAP9, PTPRS, ZFP62, ATP8B1, KCNA3, NIM1K, GGT7, AKT2, SHANK1, HEMK1, MDM4, PARD6A, EPHX2, CD209, NSUN6, ZFAT, PCMTD2, ZNF256, TTC14, SLC7A6OS, DEPDC5, MTCL2, RBM26, ZNF550, AZIN2, DYRK2, NEB, THADA, MLANA, PLA2G6, TLE2, LEF1, TCF7, FAN1, PATJ, NOLC1, ATF7IP, KDM4C, ARHGAP32, CBLN3, PLCG1, TMEM42, MUTYH, INPP5E, KLHL32, ZNF846, PIGG, WDR70, ASTE1, COG5, TP53TG5, CD1C, ZNF677, CDK10, TASP1, SURF6, ZNF587, NPHP1, LEAP2, TSSK4, GRWD1, SRGAP3, TSPYL4, PPRC1, GARRE1, C17orf100, POLR1C, ADARB1, ZNF83, NSD1, WDR59, ICA1L, LILRA4, WWP1, CRB3, CLOCK, NRCAM, TRAF5, VEGFB, GLS2, PCSK7, TCF3, PRRT1, ZNF519, PDE12, SERINC5, MRM3, SORBS3, PHC1, YAE1, KLHL22, SYNPO, LIN7B, TCTN3, IL27RA, ENTR1, ZNF891, PFDN6, AGBL3, PKIB, CEP164, ATP9B, CSTF2T, MED28, LMO7, CPLANE1, ZNF587B, FBXO41, BBS5, ENTPD6, ZNF789, SLC16A11, EPHB3, SLC22A5, HPCAL4, CCNL2, AKAP1, ATG9B, DDX17, BBX, EPPK1, PSMG4, KIF3A, TTC28, TULP4, SETD4, WDR86, GPATCH2, ERCC6L2, COL6A2, ZNF283, ZNF570, UTRN, CFAP298, RNF43, ACD, ADAMTS4, CFAP44, EPC2, ZMYND8, FASTKD2, PPOX, C1orf54, ATXN7L3B, LMF1, ZCCHC14, SLC25A33, XPNPEP3, AKAP11, PLPP2, VASN, BBS2, DYNC2H1, TNRC6B, MAPK8IP1, ZNF558, OBSCN, ERCC6, RASA4, SNX29, MYCBP2, RNASEH1, NUDT13, FAM193A, RABL2A, TTLL5, DAB2IP, NGRN, TOE1, CCDC184, ZNF14, ZNF514, BDP1, DDX10, NPR2, SCART1, ALMS1, BRD10, CFAP157, RYR3, RAD52, ZCCHC7, MED19, KCNIP2, CAPS, TTC5, SCML4, HSF5, TTBK2, CDK9, TTC3, ZNF761, RABL2B, TRAPPC9, SATB1, AHNAK, SIPA1L3, ANKRD54, PYGO2, USP2, SPRYD4, SEPTIN9, NUDCD3, ZNF134, FASTKD1, ZBTB20, AMD1, FANCF, PLCE1, TARDBP, MAPRE2, POP5, CEP135, TMEM67, URB1, MCAT, FOXO6, ZNF551, EEA1, GAL3ST4, EMC1, TLDC2, ANKRD26, DDX47, PPP1R3E, UNK, TTC39B, CDK20, GABPB2, TEX52, SLC16A10, SUN1, IFFO2, TBC1D4, UBE3D, CCDC141, LY9, PTPDC1, STMN3, SYNJ2BP, TTC13, SRSF7, CROCC, TLCD3A, TSEN2, ATP10D, CREBZF, TNK1, PARG, ZHX1, PLPP6, SCT, NDRG2, MOCS3, ZNF771, GPA33, CUX2, PCED1B, ZNF236, MRTFB, ZNF329, CHD3, ZNF506, ACO1, GTF3C4, KLHL9, IZUMO4, FILIP1L, METTL3, SLC12A3, ANKS6, DNMT3A, SOX8, GRAPL, ZNF671, SELENOM, GOLGA6L10, PLEKHG4, LRCH3, SLC7A6, ALG11, GEMIN4, ADD2, NOG, ZNF543, SLC35F3, STIM2, PPIP5K1, SYNGAP1, ARL10, WDR35, CNTNAP1, CRY2, GTF2F1, DNAJC30, TMEM131L, LTK, RASL10A, CAPRIN2, PLXDC1, PTCD3, GALT, ZNF548, FMNL3, KMT5C, ASPDH, B4GAT1, ZDHHC23, ABCA5, LZTFL1, ABLIM2, LYRM7, USP13, ATP6V0E2, CLBA1, TRIM44, ZBTB24, ROBO3, ASIC1, SECISBP2, RBM19, TUBE1, STAMBPL1, AFF3, CEP290, ZHX3, POU6F1, ZMIZ2, EXOC6B, GPR135, SMC6, ROBO1, IBA57, SON, CIB2, MSANTD2

Column: 41467_2022_32276_MOESM3_ESM.xlsx-Supplementary_Data_6-gene_name
Caption: We performed an eQTL call for **1**  Supplementary Data 1-10
Genes (296): RAB13, BCL6, PRKAG1, CATIP, MXD1, CXCR4, ADIPOR2, HMGB1, PFKFB3, KCTD9, ARG1, CD63, E2F2, RAB20, PCSK9, SPRY2, WFDC1, ING1, CEBPB, GSG1L, CYTIP, USPL1, PNPLA1, FOXC1, MMP8, ERLIN1, GJB6, SMIM35, SLC1A3, PHF13, ELANE, IFNGR2, OLAH, SRPK1, LACTB, GRB10, GRINA, MRGBP, IFNGR1, ZFAND5, C8orf76, NOP10, GMNN, SLCO4A1, B3GNT5, TSG101, ORM2, PIWIL4, TYRO3, TIMP4, E2F7, LCN2, CDKN2C, ELOVL3, S100A9, SYN2, PLBD1, VPS26A, S100A8, CYP1B1, SERPINB2, SEMA3F, E2F1, ITGA7, CFAP45, RNF144B, STIL, FN1, GZF1, CDC42EP3, PLIN2, GSTO1, ATP6V1A, ADM, ZDHHC19, DDIT4, NFIL3, RAB11A, CKS2, NSRP1, GLDN, LAMB3, FOXJ2, MET, HIF1A, FURIN, TMBIM1, POMP, MBOAT2, SERPINA2, SLC30A1, SAP30, JAG1, PLAU, FKBP5, SNX18, FLVCR2, CCL3L1, MT1G, LTF, ASTL, OLFM4, SAMSN1, SEMA6B, SCYL2, ORM1, PLPP3, GGH, R3HDM4, INHBA, EDN1, UBE2B, P2RY1, PSEN1, CH25H, SLC25A37, PGD, ECHDC3, AMPH, TINCR, IL1R2, PRTN3, SRP54, SAMD14, CD24, ARF4, PAFAH1B1, C11orf96, ISY1, MGAT1, SQSTM1, DNAJC5, ZFAND3, TMEM119, COPA, SH3GLB1, PPP4R2, ARSI, RBM17, DRAM1, ESPL1, RNF175, STX12, BCL2L11, MLXIPL, SERPINB1, APOM, CEBPD, H2BC12, DAAM2, COL9A2, PCBP1, CCDC47, SMARCD3, CD177, RRAGD, CD58, UPP1, NUSAP1, CNBP, BFAR, SLC16A6, ACSL1, ADRA2B, ADAMTS2, TMEM52B, ZNF281, KREMEN1, IL10, RIT1, TANK, FNIP1, IFITM10, IRAK3, ETS2, PHC2, PPP1R18, SLC22A31, KLHL2, TLR2, FLOT1, RNASE2, MAP2K1, GPR84, CNDP1, E2F8, TMEM132D, ECE1, ANKRD22, TPST1, ZNF143, ARHGAP11A, ACVR1B, LMNB1, CHIT1, GNG5, LBR, ZCCHC24, CCRL2, HAMP, PPP4R4, RARS2, PTPN6, CPD, RUNX1, IFNL3, USP39, TRIB3, CCDC51, TCN2, TMIGD3, FLT1, B4GALT5, MUC1, ATP6V1E1, KEL, GABARAPL1, PTPN12, DLL4, JDP2, SHKBP1, RNF122, IL1R1, SLA, H2AC25, SLC15A4, APBB2, RNASE1, EXOSC4, CXCL1, GADD45G, CNIH4, PDE2A, ANLN, SRGN, NAMPT, NKX3-1, INAVA, RHOV, RIOK3, S1PR3, TMEM170B, ADIPOR1, PTGES, SYNJ1, SLC17A5, RBM44, DSE, ALAS1, CYRIB, KLF9, GLUL, TRIP10, PSTPIP2, TBL2, H1-2, INHBB, SMIM3, CLTC, ASPH, HP, C3AR1, CXCL16, FERMT3, CSGALNACT2, MPO, TOMM40L, EDNRB, MYO10, TTI2, SERPINB10, PLEK, THBS1, ANGPTL4, UBE2J1, TMEM39A, SDCBP, THBD, IRAK2, TBK1, ASAH1, LIF, DNTTIP1, TIMP2, KMT5A, FANCI, FAM20A, PLEKHH3, LRRC42, PDK4, KCNH4, SH2D4A, CCDC71L, TXNDC2, SKIL, CLIC1

Column: 41467_2022_32276_MOESM3_ESM.xlsx-Supplementary_Data_7-gene_name
Caption: We performed an eQTL call for **1**  Supplementary Data 1-10
Genes (20): TCTN3, FOXO6, CASP8AP2, TTN, C17orf100, FLT4, FUT2, AHNAK, HMBOX1, RBM14, SLC7A6, MAN1C1, RASL10A, ZBTB20, ZNF653, GABPB2, ARHGEF18, APBA1, MED19, BDP1

Column: 41467_2022_32276_MOESM3_ESM.xlsx-Supplementary_Data_8-gene_name
Caption: We performed an eQTL call for **1**  Supplementary Data 1-10
Genes (411): MYL12A, CDA, PGD, RAB5IF, PLP2, LAMP2, UFD1, ASPH, NFKB2, PGS1, FES, MACROH2A1, XPO6, RNF149, PSTPIP2, TPST1, NUP98, C1RL, STX1A, MEF2A, RNF10, ADGRG3, ZYX, CAMKK2, FNIP1, ADGRE2, PTPN12, TXN, NAMPT, RAB21, TNNI2, ALOX5AP, SPACDR, LYST, PRKACA, BASP1, TUT7, LSP1, ZDHHC3, ASAP1, PCNA, CCNG2, RUNX1, ECE1, SLC25A37, CEACAM8, TMCC3, NCF1, CLIC1, SAP30, SLC11A1, LIMS1, MMP8, SNX18, CNIH4, PTEN, LILRA2, ABCA1, GAB2, PGLYRP1, BCL3, TLE1, SRA1, GABARAPL1, CLTC, MAP1LC3B, SLC30A1, PXK, TLE3, PPP1R18, SLPI, AZU1, ZDHHC19, CCL3, NARF, PHACTR1, TIMP2, SQSTM1, GAS7, CLEC4D, SMIM3, APMAP, PHC2, MTARC1, DNTTIP1, ETS2, ATG2A, ADM, GPR108, VASP, TNIP1, CNBP, BATF, MAP3K8, PRDX5, MPO, GMFG, THEMIS2, ARHGEF2, S100A9, GRINA, IRAK2, CCNDBP1, PDLIM7, WDR26, CAPZA1, NOP9, FPR1, TCN1, GBP5, BAG1, VPS9D1, C3AR1, BPI, TSEN34, IMPDH1, NOP10, BCL6, ZFAND5, RTF2, ALPL, RNASE2, ATP6V1E1, PLBD1, MCTP2, CXCL16, SRPK1, VEGFA, SRGN, PRKCD, ZFAND3, PER1, WIPI1, NFIL3, DEFA3, SDCBP, HCK, DDIT4, IFNGR1, GNG5, TXNRD1, GSR, AQP9, CAMP, YWHAZ, ABTB1, PCMT1, SHKBP1, UPP1, RGL4, NCF2, POR, FCGR1A, ACTN1, LMNB1, FNDC3B, MS4A3, PLIN5, N4BP1, IL17RA, FURIN, PRR13, SERPINB1, ORM1, CARD19, CPEB4, PADI4, CA4, SMAP2, TLR2, RIOK3, CD58, ARRB2, CD55, PLEK, CSGALNACT2, ARID5A, KLF5, ARG1, ZC3H12A, HIF1A, LPCAT2, CBX4, TRIB1, GPSM3, CD177, CYSTM1, TOM1, SIRPA, VSIR, OSBPL2, STAT3, IL18RAP, CDK5RAP2, TNFAIP3, SKIL, USP32, KMT5A, RAB20, CLEC4E, DEDD2, SPECC1L, LY96, TOB1, ATP6V0B, HCLS1, AP3S1, SLC44A2, SH3BP2, OGFR, GYG1, FMNL1, IRAK3, PANX2, UBTD1, ATP6AP1, PPP4R2, LYN, GNG10, ZNF281, ANPEP, PLIN3, DYSF, ELF4, STXBP2, ALAS1, C9orf72, LIMK2, CST7, CXCR4, DOK3, NEDD9, RHOG, RNF144B, NBEAL2, IFNGR2, KDM5B, UBE2A, DENND5A, RILPL2, RAB18, SLC9D1, NXT1, HMGB2, AGER, CCND3, FGR, MKNK1, KCNJ15, PTPN6, TGFB1, IRF2BP2, MMP9, GLUL, PTPRJ, ARL8A, BRI3, MAPK14, ACTR1A, IL1R2, ATOSB, THBS1, RAB31, TCIRG1, AGFG1, IRS2, TSPO, GK, C5AR1, HP, THRAP3, SLC9A1, ATP6V1B2, NAXD, ARF4, CDADC1, B3GNT8, IVNS1ABP, SH3GLB1, COL9A2, FPR2, ELMO2, STOM, CD82, FAS, CLEC7A, TCN2, PYGL, UBE2R2, MT1X, H2AZ1, CXCL1, UBALD2, TGIF2-RAB5IF, RIT1, SIPA1L2, LCP1, TDP2, FOXO3, MAP2K3, NBN, CDC42EP3, HNRNPLL, UBE2B, MXD1, FERMT3, MSRB1, CTSG, ADIPOR1, DDAH2, NT5C2, USP15, GNAI2, RTN4, ANP32A, LCN2, VSIG4, ELF2, GADD45A, RFX2, EXOSC4, USB1, ASAH1, ANXA3, PLXNC1, RAC2, LCP2, TBK1, MTMR3, DDIT3, SLC15A4, CARS1, IL4R, RAB7A, GLT1D1, TSG101, TALDO1, PLIN2, CD24, ARPC2, SLC9A8, DGAT2, B4GALT5, ELL2, FBXO9, PLAU, ALOX5, SAMSN1, RAB32, ARID3B, CYRIB, CPD, CXCL2, PLAUR, SAT1, DNAJC5, IFITM2, BCL2A1, GPR160, JDP2, CD63, TNFRSF1B, TMEM170B, TOX4, GADD45B, S100A8, TANK, TUBA4A, DENND3, FCER1G, RNF19B, ADAM8, NFE2L2, ABHD4, RGS18, B3GNT5, CRTC2, SMARCD3, MAP4K4, PTPRE, AGTRAP, GCA, NINJ1, MPP1, LBR, CTDP1, PLSCR1, FKBP5, UBE2J1, SERF2, PAFAH1B1, NDST1, CFL1, PFKFB3, YY1AP1, SLA, NDRG1, R3HDM4, HRH2, SBNO2, ACSL1, CYTIP, FLOT1, SPI1, KLHL2, CHST15, ST3GAL2, CASP1, RAB5A, OSM, GRK6

Column: 41467_2022_32276_MOESM3_ESM.xlsx-Supplementary_Data_9-gene_name
Caption: We performed an eQTL call for **1**  Supplementary Data 1-10
Genes (84): SIGIRR, ZMIZ2, SETD7, EIF4A2, CCDC88C, TARDBP, KAT2A, UFC1, CD4, CIITA, KDM2A, SRRM1, SEPTIN9, DYRK1B, CARD11, FCMR, PCED1A, SPOP, CAMK1, CRY2, LEF1, LUC7L, SNRNP70, LTBP3, PLD4, REX1BD, CA5B, SFI1, TMEM243, ATM, IL27RA, R3HDM2, TRIM28, TUBGCP6, SON, CLEC10A, SGSM3, RWDD1, PCSK7, UBTF, SPATA2L, PRXL2C, MAPKAP1, RBM14, ARHGEF18, TBC1D22A, NUCLEOLIN, RAB11FIP1, TMC6, CDK10, PNISR, ENTPD6, PIEZO1, TCF7, TRIM44, POU2F2, DENND4B, NLRP1, GALT, PLCG1, TOR3A, SSB, CHD3, TMC8, AHNAK, DGKA, TCF3, ITGA4, DUS1L, GIT1, PRRC2C, SLC25A33, AMD1, MPRIP, FBXW4, CFAP20, TAF3, MAN2C1, TTC3, SORBS3, MYCBP2, SATB1, CCNL2, PEA15

Column: 41467_2022_32276_MOESM3_ESM.xlsx-Supplementary_Data_10-gene_name
Caption: We performed an eQTL call for **1**  Supplementary Data 1-10
Genes (12): CLEC4C, PPIE, DDX11, TEX30, SCN5A, COL26A1, CENPK, ZNF641, INTS5, MYBL2, CNR1, COPS3
